Source: Rummagene, which extracts columns of genes from supplementary tables. Genes are given as human symbols even where the study used another organism, and not in the table's order.

Genes (12): ARF6 CHMP2A CHMP4A PDCD6IP PLD2 RAB31 STAM STAM2 TSG101 VPS25 VPS36 VPS4A
Column: 13346_2022_Article_1225.nxml--Protein_name
Caption: receptors and signalling proteins within different compartments of the plasma membrane [22, 23]. The CD8**1**  The various genomic markers involved in exosomal formation and the related recent literatureESCRT-0HRSSTAM1STAM2ESCRT-ITSG101VSP28ESCRT-IIEAP20EAP45ESCRT-IIICHMP2ACHMP4Associated proteinsALIXVPS4ESCRT-independent mechanismsRAB31CeramidesFlotillin-2PLD2ARF6

Paper: PMC9794547
